Source: Rummagene, which extracts columns of genes from supplementary tables. Genes are given as human symbols even where the study used another organism, and not in the table's order.

Genes (26): APC ATM AXIN2 BARD1 BRCA1 BRCA2 CHEK2 FANCC FANCM MLH1 MSH2 MSH6 MUTYH NBN NF1 NTHL1 PALB2 PMS2 POLD1 POLE RAD51C RAD51D RECQL SMAD4 STK11 TP53
Column: CAM4-14-e70640-s001.docx-0-GENE_NAME

Paper: PMC11795414
